Paper: PMC9584684
Source: Rummagene, which extracts columns of genes from supplementary tables. Genes are given as human symbols even where the study used another organism, and not in the table's order.

Column: CMMM2022-8011003.nxml--Function
Caption: As can be seen from the results in Tables 5 and **6**  Wilcoxon signed-rank test results between GLSMA, SMA, GSMA, and LSMAF1F2F3F4F5F6F7F8F9F10F11F12F13F14F15F16F17
Genes (10): ATP5PF F10 F11 F12 F2 F3 F5 F7 F8 F9
